Paper: PMC7917286
Source: Rummagene, which extracts columns of genes from supplementary tables. Genes are given as human symbols even where the study used another organism, and not in the table's order.

Column: fendo-11-582732.nxml--CD14
Caption: were regulated in response to OGTT in at least one group of subjects ( **Table 2**)  Effect of oral glucose tolerance test (OGTT) on gene expressionGeneACACACCL2CD36CPT1αDUSP1EGR2GOT2HIF1αICAM1IL10IRS1JUNMMP9p53PCK2PDK4PLIN2PPARαSLC27A1SLC2A1TCF7L2TGF-β1CD14+ PBMCABCA1ACOX1ATF4DGAT2H6PDIL8KCNQ1KIR2DL4MLCYDPFKLPTGS2SREBP1STAT1TNFα
Genes (25): ACACA ATF4 CD14 CD36 CXCL8 DUSP1 EGR2 GOT2 H6PD ICAM1 IL10 IRS1 JUN KCNQ1 KIR2DL4 MMP9 PCK2 PDK4 PFKL PLIN2 SLC27A1 SLC2A1 SREBF1 STAT1 TCF7L2

Column: Table_1.xlsx-SupplTable1-Gene_symbol
Caption: Biosystems, USA. For the preamplification, TaqMan gene expression assays of all target genes ( **Supplemental Table 1**)  List of analysed genes. For all analysed genes gene symbols, name of genes, TaqMan assay ID, median level and 75th–25th percentile range of expression (2−ΔCt), and the ratio of expression between CD14+ and CD14- PBMC are shown. Differences in expression between CD14+ and CD14- PBMC (joint data of control and FDR subjects) were evaluated by paired Multiple Wilcoxon matched pairs signed rank tests, with multiple comparisons by False Discovery Rate (method by Benjamini, Krieger, and Yekutieli). ND, not detected. Level of significance for both p and q value was set to <0.05  Click here for additional data file
Genes (76): ABCA1 ACACA ACADM ACLY ACOX1 AKT1 APOE ATF4 ATP5PO CCL5 CD36 CLIC3 COX6C CPT1A CPT1B CS CX3CL1 CXCL8 DGAT1 DGAT2 DUSP1 DUSP10 EGR1 EGR2 FASN FOS GOT2 GZMB H6PD HSPA5 HYOU1 ICAM1 IKBKB IL10 IL2 IL6 IRF1 IRF5 IRS1 ITGB1 ITGB2 JUN KCNQ1 KIR2DL4 LDHA MAP3K3 MAPK7 MCL1 MLYCD MMP2 MMP3 MMP9 MYC NCOR1 NRF1 PCK2 PDK4 PECAM1 PFKL PNPLA2 PRF1 RPS13 RUNX2 SCD SIRT1 SLC27A1 SLC27A2 SOCS1 SREBF1 STAT1 TBP TIMP1 TIMP2 TLR2 TLR4 VCAM1
